Paper: PMC11536058
Gene lists read by software from the paper's tables and supplementary files (Rummagene). Names were converted to human gene symbols, whatever the organism studied; row order is not kept.

Column: mmc1.docx-0-Primer_name
Genes (10): BIRC5, CCNA2, CDC25A, CDK1, E2F1, EZH2, FOXM1, GAPDH, RRM2, TOP2A

Column: mmc1.docx-1-Name_of_antibody
Genes (16): ATM, BUB1, CDC20, CDC25A, CDK1, CDK2, CDK4, CDK6, CHEK2, E2F1, EZH2, FOXM1, PBK, RRM2, TOP2A, TTK
